Paper: PMC11831497
Source: Rummagene, which extracts columns of genes from supplementary tables. Genes are given as human symbols even where the study used another organism, and not in the table's order.

Column: ADVS-12-2411740-s003.xlsx-Sheet1-Genes
Genes (128): APMAP, CTSC, LAMP2, BAALC, PON3, PON1, GAA, GGH, COL12A1, WNK3, HLA-DRA, TSPAN3, JCHAIN, RNF113A, TPP1, SERPINA7, CTTNBP2, DCN, PLBD1, DSG2, APOB, FBN1, MFAP4, APOH, PON2, TSPAN1, COL6A1, APOD, TUFT1, CLU, STT3B, AOC1, TAF1A, LAMP1, LAMA3, HYOU1, LAMB3, PCYOX1, LAMA5, STARD9, CEACAM5, CEACAM7, CLCA1, HSP90B1, TF, POSTN, HSPG2, HEXA, ORM1, COL14A1, SERPINA1, CEACAM1, SRBD1, CALU, TLR3, LCN2, SEMA4D, SCARB2, LAMC1, AOC3, CTSZ, SUN2, HP, ASPN, LUM, MUC2, CDH17, SIAE, CFH, MPO, CPED1, PIGR, DPEP1, GUSB, TNC, FN1, GRN, BOD1L1, HPX, LGMN, OLFM4, EMILIN1, ANPEP, ST14, FKBP10, CFHR3, THBS1, PPT1, PTTG1IP, COL6A2, FCGBP, ITGA1, CP, PXDN, LGALS3BP, AHSG, SSR2, ASAH1, C2, BGN, C3, HRG, ADAM10, AADAC, VTN, CREG1, SERPIND1, UGT2B15, F2, FGL2, ITGA6, TBX5, SEZ6L2, NCSTN, TSPAN8, CES1, PSAP, TAS2R7, SYPL1, FGB, CD47, CTSD, STT3A, HSD11B1, VCAN, CD163, ITGA2, ERO1A

Column: ADVS-12-2411740-s001.xlsx-Sheet1-Proteins
Genes (127): GUSB, LAMP1, COL6A2, SCARB2, VTN, AADAC, BGN, PPT1, ERO1A, HLA-DRA, HPX, TAF1A, OLFM4, CTSD, DSG2, HYOU1, STT3A, TF, FN1, LAMC1, VCAN, JCHAIN, ITGA1, SEMA4D, MPO, HSP90B1, SRBD1, APOD, BAALC, TPP1, CLU, PSAP, ITGA2, TBX5, CTTNBP2, TSPAN3, TLR3, CEACAM1, POSTN, STARD9, THBS1, NCSTN, APOH, PON2, SEZ6L2, COL12A1, HSPG2, CREG1, LUM, TUFT1, ITGA6, CD163, TSPAN8, LAMB3, AOC1, CDH17, COL14A1, PIGR, RNF113A, PCYOX1, SERPINA1, UGT2B15, CP, CTSZ, LGALS3BP, CALU, DCN, CEACAM5, LGMN, PLBD1, ST14, CES1, C2, LAMP2, CLCA1, FGL2, CD47, LCN2, CTSC, ANPEP, SYPL1, F2, FCGBP, FGB, GAA, TAS2R7, SIAE, CFHR3, ASAH1, PON1, SERPIND1, HEXA, GRN, SERPINA7, TSPAN1, PTTG1IP, MFAP4, ADAM10, CFH, PON3, MUC2, FBN1, WNK3, SUN2, STT3B, TNC, BOD1L1, APMAP, HRG, HP, APOB, C3, EMILIN1, DPEP1, PXDN, LAMA3, ASPN, SSR2, FKBP10, LAMA5, AHSG, CPED1, HSD11B1, AOC3, CEACAM7, ORM1, GGH
